Paper: PMC3105501
Source: Rummagene, which extracts columns of genes from supplementary tables. Genes are given as human symbols even where the study used another organism, and not in the table's order.

Column: 1479-5876-9-S1-S10.nxml--Gene
Caption: Polymorphisms implicated in MTCT and pediatric disease progression are summarized in Table **1**  Effect of genetic polymorphisms of HIV-1 receptors and ligands on HIV-1 mother–to-child transmission and pediatric disease progressionCCR5CCR2CX3CR1CD4DC-SIGNDC-SIGNRCCL3SDF-1
Genes (7): CCL3, CCR2, CCR5, CD209, CD4, CLEC4M, CX3CR1
